Gene lists read by software from the paper's tables and supplementary files (Rummagene). Names were converted to human gene symbols, whatever the organism studied; row order is not kept.

Genes (80): SF3A3, NOVA2, EWSR1, GTF2F1, HNRNPK, HNRNPU, IGF2BP3, PPIL4, RBM15, DKC1, NCBP2, U2AF1, LIN28A, FAM120A, CPSF6, RPS5, PRPF8, UPF1, MBNL2, TRA2A, PCBP2, PABPC1, XRCC6, DDX6, NOVA1, ZRANB2, SRSF9, TARDBP, RBFOX2, AUH, SRSF7, XRN2, SRSF3, KHDRBS1, EFTUD2, MTPAP, FASTKD2, SLTM, SRSF4, RBM22, FBXW7, HNRNPM, TIAL1, TAF15, SRSF1, KHSRP, RBM27, BCCIP, SAFB2, NKRF, LSM11, TIA1, PTBP1, RBFOX3, NONO, HNRNPC, AKAP8L, SMNDC1, MSI2, BUD13, HNRNPUL1, SF3B4, EIF3D, RBFOX1, EIF4G2, GRSF1, MBNL1, CSTF2T, PTBP2, DDX42, FASTKD4, CELF1, U2AF2, TNRC6A, LARP4, PUM2, SFPQ, ILF3, HNRNPA1, QKI
Column: NIHMS1653744-supplement-1653744_Supp_Tab1-6.xlsx-S1-Unnamed_2; NIHMS1653744-supplement-1653744_Supp_Tab1-6.xlsx-S2-factor; NIHMS1653744-supplement-1653744_Supp_Tab1-6.xlsx-S3-factor
Caption: dysregulation using deep learning inference based on 232 Seqweaver RBP models (RBP model list **Supplementary Table 1**)

Genes (12): AUH, XRN2, NCBP2, FAM120A, SF3A3, SF3B4, IGF2BP3, EFTUD2, DDX42, LARP4, UPF1, DDX6
Column: NIHMS1653744-supplement-1653744_Supp_Tab1-6.xlsx-S4-Jointly_fit_factor
Caption: dysregulation using deep learning inference based on 232 Seqweaver RBP models (RBP model list **Supplementary Table 1**)

Paper: PMC7886016
